Paper: PMC3633592
Source: Rummagene, which extracts columns of genes from supplementary tables. Genes are given as human symbols even where the study used another organism, and not in the table's order.

Column: v1.xml-Table_4_3-Gene_symbol
Genes (19): TERT, DDX1, MYCL, ALK, MDM2, CADM1, ABCB1, NTRK3, CD44, CHD5, NME1, ABCC1, B4GALNT1, NTRK1, TWIST1, MYCN, PHOX2B, NTRK2, MMP9
